Source: Rummagene, which extracts columns of genes from supplementary tables. Genes are given as human symbols even where the study used another organism, and not in the table's order.

Genes (10): TLR4, GAPDH, NOD1, NOD2, TLR7, IL6, IL10, TLR2, IL17A, TLR9
Column: 13071_2018_Article_2988.nxml--Gene
Caption: samples, which are also shown in the corresponding heatmap (Fig. 2b) listed in Table **3**  Upregulated and downregulated genes in the four different experimental conditions compared to control non-infected samplesUpregulated genesMAMDC2CSH1SEMA3BFRZBPSG2PSG8STEAP4PSG6CTAG1AERV3-1GH2ABOCD200CRHCSH2PSG1ADAM12Downregulated genesSALL4LINC00200NPPBTAS2R4STRIP2

Genes (34): SLC44A4, GCGR, CCL20, HLA-DQB1, LMOD1, SBSN, SOD2, PNMT, ABO, PCDHB13, SPIN4, CD46, TLR8, GH2, ENO2, ANTXR1, CHRDL2, TLR7, CXCL9, SLC43A3, PSG8, LDOC1, ADAM12, PENK, ADAMTSL3, C1QTNF3, SELE, PSG3, PSG1, MMP10, ADORA3, STC1, CSH2, TAC3
Column: 13071_2018_Article_2988.nxml--Gene_ID

Genes (34): KALRN, DNMT3L, GEMIN2, CDH18, LBP, DCD, AKR7L, SBSN, NOG, CLEC6A, HTR5A, KLRG2, PTX3, MT1H, IL6, MEDAG, MNDA, RGS7BP, MBNL2, MS4A6A, GCGR, CAPN8, FUT3, TMEM45B, TSC22D1, FAM89A, SNRPG, CD14, SEC14L4, SLC9B1, GUCA1A, TUBA1C, SYT1, IGFBP1
Column: 13071_2018_Article_2988.nxml--Gene_ID_1

Genes (21): MAMDC2, CSH1, CD200, PSG1, SEMA3B, PSG8, ABO, TAS2R4, STRIP2, ERV3-1, FRZB, PSG6, STEAP4, NPPB, CRH, CSH2, ADAM12, PSG2, CTAG1A, SALL4, GH2
Column: 13071_2018_Article_2988.nxml--Gene_symbol

Paper: PMC6109360
